Source: Rummagene, which extracts columns of genes from supplementary tables. Genes are given as human symbols even where the study used another organism, and not in the table's order.

Genes (13): ACTA1, AIMP2, CCDC73, CSMD3, DEPTOR, DOCK1, FANCE, FBXL18, FLNA, JAG1, MCMBP, ODAD2, RAF1
Column: 12862_2021_Article_1753.nxml--Gene
Caption: 13 ascrotal mammal genes (FLNA, DOCK1, CSMD3, MCMBP, FANCE, FBXL18, ARMC4, DEPTOR, ACTA1, JAG1, AIMP**2**)  Positively selected genes and sites in ascrotal IDT and UDT mammals detected by branch-site modelFLNADOCK1CSMD3MCMBPFANCEFBXL18ARMC4DEPTORACTA1JAG1AIMP2RAF1CCDC73

Paper: PMC7877101
